Paper: PMC2859194
Gene lists read by software from the paper's tables and supplementary files (Rummagene). Names were converted to human gene symbols, whatever the organism studied; row order is not kept.

Column: v1.xml-Table_1-Total_Hair_Shaft
Genes (19): H2AX, S100A3, KRT35, KRTAP2-2, KRT33A, KRT31, KRTAP3-1, KRT85, KRTAP11-1, KRTAP3-2, KRT82, KRT32, KRT34, KRT83, KRT33B, KRT81, KRT86, KRT36, H2BC13

Column: v1.xml-Table_1-Unnamed_6
Genes (19): SFN, KRT86, KRT85, S100A3, KRT31, KRT82, KRT36, KRT40, KRTAP11-1, KRT32, H2AX, PRDX6, KRT34, KRT35, KRT33B, PKP1, CALML3, VSIG8, H2BC13
